Paper: PMC10731333
Gene lists read by software from the paper's tables and supplementary files (Rummagene). Names were converted to human gene symbols, whatever the organism studied; row order is not kept.

Column: tcr-12-11-3113.nxml--No
Caption: uniquely expressed proteins found in either the HC or CC group is presented in **Table 1**  A list of proteins that are uniquely expressed in either HC or CC samples1MYH16HAPR1STAU1PBIP1CP51AIPO5UBP34G3PEFTUTSHBADA32ERI3COX5AATRXRUN3AVWA3BCHD2SGSM3PHF10ETS1
Genes (13): ATRX, CENPU, CHD2, COX5A, ERI3, ETS1, IPO5, PHF10, SGSM3, STAU1, TSHB, TUFM, VWA3B
